Paper: PMC11232229
Source: Rummagene, which extracts columns of genes from supplementary tables. Genes are given as human symbols even where the study used another organism, and not in the table's order.

Column: 12933_2024_Article_2329.nxml-Table_4-Protein_name
Genes (33): ATP2A2 ATP5ME ATP5MG ATP5MJ ATP5PF ATP5PO COX4I1 COX7C ITPR1 ITPR2 ITPR3 MCU MCUB MFN2 MICU1 MICU2 MICU3 MT-ND1 MT-ND2 MT-ND3 MT-ND4L NDUFA13 NDUFB2 NDUFB9 NDUFS2 NDUFS6 NDUFV3 RYR2 UQCR10 UQCR11 VDAC1 VDAC2 VDAC3
